Paper: PMC10112548
Gene lists read by software from the paper's tables and supplementary files (Rummagene). Names were converted to human gene symbols, whatever the organism studied; row order is not kept.

Column: enu-eN-NWR-0430-22-s08.docx-0-Gene_symbol
Genes (12): AQP4, CNMD, EEF1A1, EEF1A2, HPRT1, IL10, IL6, IRS1, OPALIN, QRFPR, S100A9, TTR
